Paper: PMC9692521
Source: Rummagene, which extracts columns of genes from supplementary tables. Genes are given as human symbols even where the study used another organism, and not in the table's order.

Column: micromachines-13-01953.pdf-16-Isolate_ID; micromachines-13-01953.pdf-17-Isolate_ID; micromachines-13-01953.nxml--Isolate_ID
Caption: and Proteobacteria phyla. A total of six microorganisms were isolated from BC1 and BC2 (**Table 1**)  Taxonomy of the obtained isolate. Assignment according to the Ribosomal Database Project classifierCA1CA4CA5CA7CA8CB1CB2CB5CB7CB8
Genes (7): CA1, CA4, CA5A, CA7, CA8, CNR1, CNR2
